Source: Rummagene, which extracts columns of genes from supplementary tables. Genes are given as human symbols even where the study used another organism, and not in the table's order.

Genes (952): ASNS RPS10 COA3 TIMM23 CAT GNB2 SLC25A22 HNRNPA2B1 TUBB2B MRPS22 RPL12 CCT3 PML RPS26 EXD2 PDE12 CORO1C GMPS GPX1 VDAC3 TUBAL3 SCO2 RPS19 NME3 DHX36 PKM CSTB HCFC1 LDHA RPA2 MYBBP1A ATXN2L RPL7 SSB DLD TRIP13 RNH1 NDUFB4 YWHAH CLGN LPCAT2 RCN2 EPRS1 RPN2 CDC42EP1 HSP90AA1 NDUFA13 ADRM1 ZC3HAV1L ABCF2 SSR1 SEC23B HSPA5 DNAJC11 KCTD2 SNAP47 EIF5B SNRPF DDX5 RRAS2 UBE2L3 NUP155 SNRPB H2AZ2 YARS1 SLC25A11 LARP4B CDC42 ACTR1A LMNB1 ATP5PD SERPINH1 GNA11 C2CD2L ANKRD13A RAB39A IARS1 RPP30 RARS2 RPL31 AIP UGDH MTHFD1L ATP5MK RBFOX1 RPS29 TMEM33 NDUFS8 PPP2R1A NCAPG PABPC1 RPL22L1 RFC5 UQCRC2 GDAP1 EIF2AK2 PDHA1 DNAJC7 CBX3 MCL1 RBMX RTRAF LARS1 ANAPC7 U2AF2 SERBP1 SEC23A STRAP VASP TRA2B MINDY1 PHGDH PAM16 RBM10 ELAVL1 RPL14 HDAC2 MAP7D2 SFXN2 HS2ST1 TARDBP EEF1A2 PLK1 PPM1B PRDX1 RAD21 ARCN1 CCT5 YWHAQ TOM1 STIP1 BAG6 MAGED2 APOOL YBX3 DCAF7 GART MTX2 UBXN1 PRPF19 PTPMT1 RPL35 THEM6 MSH6 TOMM40 ACTA2 AHCY NTPCR ATP2A1 DIS3 DDX3Y HSPA2 TUFM MOSPD1 KIF11 NME1 SSR3 HNRNPUL1 NDUFA5 SNRPC S100A14 USP7 FARSA LDHB MTHFD2 SKP1 HNRNPH3 HSPA8 UGGT1 STON2 TUBB4B ERLIN1 FANCI ZC3HAV1 ETFA H2BC9 ATXN10 SEPHS2 POLR2B TMEM43 RPL26L1 RPN1 ACLY TIMM50 TRMT10C TFB2M SLC27A2 VAPB MYO1D MYO1C VPS35 AP1B1 DHCR24 SEC23IP VBP1 KCTD5 NUCLEOLIN SELENOF FAF2 SPCS3 EIF3B BAX WRNIP1 DDX19A CYC1 PRPH MCM3 PSMC2 SEH1L RUSF1 RPS28 CCAR2 RPS9 SF3B6 RPL10 SF1 RCC2 SAMHD1 NDUFB10 CDIPT DDX17 BRI3BP LSM12 WDR77 PRPF4 STX5 RHOT1 PURB PDIA6 EEF1B2 GNAI3 PPP2CA RUVBL2 NPLOC4 IMPDH2 TOMM22 SAMM50 PRMT5 COPB2 G3BP1 MTCH1 UXT HSPBP1 CDK5 RPL3 SF3B1 EIF4G1 SQSTM1 MYO6 HSP90AB1 DHRS7B SRSF7 MAP3K7 DYNLL1 RPL22 TUBG1 PRPF8 TMPO RPL24 CKAP5 RPSA MICOS13 AP1G1 RAN NAP1L4 LONP1 RPLP1 RPLP0 ATP2B1 ATP5F1A PPM1A AAR2 MAPRE2 TCP1 MYL6 HSPH1 MMGT1 RSL1D1 PSMD11 RAB14 EPB41L2 DNAJC10 RPL23 CYP51A1 VDAC1 PARP1 DHX15 UBA1 CDC5L PREB PGAM5 PPP5C IGF2BP1 AGK MCM5 PYCR2 KPNA2 CAPZA2 NOMO3 RPS4X RPL21 GNAI1 TCAF1 PSMD1 TXNDC12 COPE RNGTT SF3A3 MKKS EIF5A AAMP PIP4P1 TEX264 LARP4 TRAP1 FKBP8 HSPA1L RPS18 ATP2C1 PTGES2 ARL1 IRS4 THTPA YWHAE TMED10 HNRNPC EIF3D NUP153 HNRNPA1 TOMM70 ESYT2 CNP TRIM28 GCDH HEATR3 DHRS13 RPL10A ITPA PSMD2 SMC2 UBAC2 PCNA NSF RPA3 TMEM209 DDX3X PPIA VMP1 CAD AIMP2 CACYBP TMX1 SRRT NONO EIF3C RPS6 RPS3 SEPHS1 ATP5MF PPP3CB PCBP2 NDUFS7 LPGAT1 COPG1 VAPA RPL4 HLA-B AP1M1 PCBP1 PBDC1 HPRT1 TTK PNPLA2 ATAD3B TBR1 MCM6 SRPRB ATP5F1B PSMC6 XPO5 MTCH2 NPEPPS TIMM21 SFXN1 ILF2 RPL19 PHB2 CISD2 RPL28 GAPDH PURA MAIP1 AGPAT2 ALG1 GTSE1 PSMC1 ILK ENO1 LETMD1 NDUFS2 RPL7A RPS17 RDH11 FKBP5 BAG3 IGF2BP3 KCTD17 OXA1L CANX TMEM126A RPL18 CPT1A RACK1 ZNF326 CAPZA1 UBE3C UQCC3 GNG12 TUBB6 CCT7 RPS4Y1 CHP1 GNAI2 GCN1 VCP GPX4 DNM2 DCP1A CDC73 DNAJA2 ILF3 HNRNPD SDHB TAF4 SEC11A UPF1 OAT RPL6 SLC25A12 TIMMDC1 GNPAT ATL3 ABCD3 DNAAF5 PRKAG1 RPL9 H2BC3 IQGAP1 TUBB2A HSD17B12 MRPS35 RAB5C H4C1 ABCD1 EIF4A2 DNAJB8 NOP58 RPS23 RAB6A RPL8 RAF1 CLNS1A RPS7 PSMD4 PSMA8 ENO3 TXN SLC25A3 DDX39A PGRMC2 RPL17 PLS3 UBA52 DDX1 FIGNL1 NDUFS3 SLC30A9 NDUFAF3 CTPS1 ACTR1B GNL3 PSMA2 MCM7 PRDX6 ATAD3A CDC37 STOML2 VAT1 PCYT1A DPM1 HNRNPAB BSG PECR GALK1 MGST3 RPL29 OSBPL8 SYNCRIP LMNA ATP5PB SPNS1 DCAKD NDUFAF4 SNRPD2 AUP1 NDUFA9 EFTUD2 SLC1A5 RPS25 YWHAB NACA XPO1 USP5 AGPS CCT2 SERPINB6 RBBP7 HAT1 SFPQ EIF2S3B DCTN2 ARAF CKAP4 YBX1 SLC38A3 CCT6A PPP2R2A SF3A1 RPL15 CAND1 ACTG1 EEF1G DHX9 CSE1L ARF4 LRPPRC CCT6B POLD1 SEC22B COPG2 FUBP3 MOGS CSTF3 HNRNPU RPS4Y2 TMCO1 RPL11 RPS13 RBM14 MYH9 MRPL4 CCT4 LBR NME2 CBR1 TNPO1 ATP5PO MRPS34 SKIC8 GRWD1 HSPA4 RDH14 PSMD7 CLIC1 ACAT1 RPS27L ABCF1 IPO4 YWHAZ RP2 MRPS14 VIM ASPH PAICS MRPL39 PRKAR2A ERGIC1 XRCC6 PDK3 PGRMC1 SKIC3 STK38 TOMM20 NIPSNAP1 HSP90B1 XPOT MAVS ZNF207 GPX8 QSOX2 EEF2 C1QBP DLAT PCYT1B PFDN2 PSMA4 HNRNPDL TUBA3C HNRNPK DNAJC19 EEF1A1 RPL13 LMAN2 RHOT2 RPL27 MYO1B CAPN1 AIFM1 KHDRBS1 TPP1 TOR1AIP1 NAMPT ABHD12 CCT8 HNRNPF SLC16A1 HNRNPL PSMA7 DNAJA1 NAP1L1 RPL38 KCTD12 EPHX4 PEX11B SLC25A10 ALDOA SYMPK USP30 DES EIF3A AK2 CDSN CFL1 ZFPL1 RANGAP1 PRKDC RPS27 COPB1 ENPP1 TMEM165 IQCB1 PFKL RPS2 HNRNPA0 GSR G3BP2 HSPA9 DYNLRB2 YWHAG BUB3 NDUFA10 GGT7 YTHDF2 PRMT9 POLR2E ATP5F1C UBE2G2 UQCRC1 TUBB3 CYB5B UMPS HNRNPCL2 ATP1A1 QPCTL ALDH3A2 DNAJB12 PRDX4 ACTN4 SMPD4 ALDH1B1 SSR4 NCAPD2 SLC25A6 SCYL2 WDR82 DRG1 RAP1A PCMT1 DENR SF3B2 TBL2 HNRNPR RFC2 RARS1 RPS20 RAB18 PNKD PSMD6 CTNNA1 CISD1 RBM39 PLS1 MRPL37 MTHFD1 CDKN2A HNRNPA1L2 PHB1 PLPP6 RO60 SSBP1 GRAMD1A PRPF31 IRAK1 FAS IPO7 RPLP2 TRIM21 TARS1 SDF2L1 PTPN1 DHRS7 DDX21 SRPRA VRK2 TDRKH RPRD2 GLT8D1 RPS24 PNPLA6 SNRPD3 TUBA1B YTHDC2 SF3B4 AAAS HACD3 HAX1 TMEM201 RPS21 NCLN SLC25A19 DMAP1 HSD17B10 SGPL1 FHL1 ATP5MG DARS1 ZFR MYL12A TTC4 DYNC1H1 RPA1 ATP5F1D SCFD1 RPL34 FLNA CLPX ATAD1 RUVBL1 MIGA1 AURKB LPCAT1 NDUFB11 SMARCA5 TECR TSLIG3A MLEC KPNA1 PGAM1 HM13 ANKFY1 CYB5R1 HSPB1 HACL2 SND1 SLC25A4 CTBP2 YME1L1 RANBP2 SEC63 SLC25A5 SELENOS PC RBBP4 RAB10 MCM4 IMMT SNRPA1 XRCC5 CDK3 PRPF6 GMPPA DNAJA3 RFC4 PSMD12 BAG2 STUB1 UBL4A NSUN2 FLNB RTCB EIF3L UBXN8 HSD17B11 KDELR1 EIF3G RPS15A IPO5 IKBIP TMUB1 SPTLC1 MGAT2 DPF2 PDHA2 CCDC47 RPL23A CAMK2D HADHB RPL5 DDB1 TUBB NOP56 VAMP7 RHBDD2 GTF3C2 PRDX2 MFF ESYT1 EIF4A1 EPB41L3 ANKLE2 FAR1 SPCS2 ACSL3 NUP133 PSMD3 SLC27A4 UQCC5 HMOX2 TUBA1C ATP2A2 DDOST QKI SNW1 HADHA H2AC12 AARS1 SDHA CHCHD3 HNRNPH1 CRKL RAB13 ANXA2 NT5C3A UNC45A PPP2R1B KPNA4 DNAJB2 CTBP1 ARF3 POM121C HNRNPA3 EIF4A3 RMDN3 NUDC SF3B3 RPS3A MARCKS PDHB PRPS1L1 TOLLIP AFG3L2 ACP1 SRP68 CUL1 SAP18 PFKP RPS14 SPTLC2 SUPT5H GTF2I TUBB4A CDK1 SPIN1 PSMC3 KIF5A PSMC5 TAB1 LRRC59 EMD RFC3 PTRH2 HSPD1 HSDL1 ACBD3 SLC25A1 IQGAP3 RPS16 TIMM17B VTN RPS8 EEF1D PRDX5 KHSRP HNRNPM COPA ADAR YES1 KPNB1 VDAC2 EIF3F NUP93 SMC3 HSD17B4 SLC25A13 TRABD KRTCAP2 PTBP1 PIP4P2 FBXL12 AIMP1 BLMH OTUB1 MISO1 PRPSAP1 DHCR7 RPS5 SACM1L HSPA1B GET4 EIF2S2 LUC7L2 IARS2 SRM ACTR2 MATR3 SLC25A24 MTA2 HSPA4L GNAS ST13 DGKE DDX6 NPM1 FASN EIF3E HSDL2 THRAP3 RETSAT CLTC EIF3I P4HB PNP COQ5 CDKAL1 USP33 HNRNPH2 AHSA1 SLC3A2 MTX1 CTNND1 GAL3ST3 UFD1
Column: 41467_2024_47107_MOESM4_ESM.xlsx-Analysis-Gene_Symbol_5

Genes (1784): PNPLA6 MGST3 PEX11B ACOT7 CISD1 NOP58 EIF4A2 RACK1 EFTUD2 SNAP23 PAICS SLC25A1 RPL26L1 MYO1D DHCR7 CNIH4 FLOT1 CLNS1A POLR2A DHX9 SLC25A17 MTCH2 POLR1C RPS27L CDK2 SMNDC1 RABGEF1 GOT1 DHX15 RDH14 C1QBP VMP1 PDIA4 PDCD6IP CAPN1 GTF2B PPP2R2A ERLIN1 ECSIT H2BC9 RPL26 ARL13B PIP4P2 HNRNPUL1 LAMTOR1 NDUFA10 TIMM17B ABHD16A ZCCHC8 PKM YTHDC2 DENR FXR1 TAGLN2 ACADM RPL19 DYNC1LI1 VPS45 TMEM165 GAPDH PRMT5 DHRS13 RCL1 SCYL2 RAB3GAP2 PRPF6 S100A14 HK2 CTBP1 H4C1 RPL11 MRPL2 PRPF31 HPRT1 GPX4 HSPA5 RAB10 DOCK7 RPS19 SART1 PKP3 ZNF207 DCPS SLC30A9 CHTOP SYPL1 CSTF1 PABPN1 HSPA1L PHB2 HNRNPCL2 OXA1L KHDRBS1 LPCAT2 EIF2B1 NTPCR SUGP2 CKMT1A UBE2NL ILF3 SNW1 ELAVL1 PGD MCU PSMB2 PDS5A SCO2 PLS1 COMT NOP56 GNB2 TOM1 PELO EPB41L2 NDUFB4 MTREX PRPSAP1 MYO9B SERPINA1 XRN2 CAPZA1 MRPL50 VRK2 SMIM20 CORO1C SMC2 CUL3 DNAJC1 SLC25A21 KHSRP H3C15 PREB ARF3 PTCD3 RSL1D1 ATP5F1B SNU13 GTF3C4 NT5DC2 RPRD2 ANKLE2 TBC1D15 AFG3L2 NDUFAF3 COX15 SMARCA1 ZNF518A DSG2 LMNB1 BYSL EIF6 ZW10 ILK RUVBL2 ALG11 PEX3 LSM12 TMUB1 FH WDR5 LETM1 MRPL53 TSLIG3A TIMM21 NDUFA13 ACADVL TUBA4A CLGN RPL34 EIF3F RAB11B NR2F2 OCIAD1 PPAT FAS PEBP1 PYGB DCTN4 MINDY1 ADRM1 KIF5A HSD17B11 THOC6 NAA15 FAM234A NACA KARS1 IDH3G RPL24 HNRNPA0 ADSL MRPS34 ZC3H11A ANXA5 NUP133 P3H1 CCT6A STON2 XPO5 MPP1 CTBP2 VIM HAX1 HCK POLD1 RAB5C RAN HSPH1 CPNE3 WDR77 EIF4G2 TAB2 FLNC HDLBP VBP1 RBM45 SBSN ZGPAT POF1B MYBBP1A PDCD2 MYL6 L2HGDH FUBP3 BLMH MAD2L1 VASP RPL35 SFPQ TARS1 CAT SPTLC2 PGRMC2 TOMM40 SF3B3 HSP90AA1 DNAJB11 RELA CDIPT GAK NCAPG POLDIP3 TRA2A SDHA CMBL ARHGDIA GFPT1 HDHD5 GRAMD1A NDUFA5 SCN10A HACL2 RPL10A APOOL ARID3B CDKN2AIP NDUFB11 THRAP3 PRPF19 HSD17B10 NOP2 NSF LIG3 CLIC3 DHRS7B MYH9 TIAM1 RANGAP1 TAB1 CCT8 STIP1 PSMC4 ARF4 DLST NDUFB10 USP30 SMARCA2 ALDH2 LYPLA1 DNAJC11 ATP6V1A EMD PPIAL4G EIF3K ABCD1 HNRNPR EIF3L UBA1 MIGA1 PSMA2 DHRS7 CIRBP MRPL4 PDHB RUVBL1 UBXN8 PSMD13 PRSS3 MRPS23 SESN2 RPA1 PTRH2 NCBP1 PSMD14 RPS10 DNAJB2 TECR SLITRK5 AIP EIF3I HK3 ATP2B1 HNRNPD MCM3 RPS8 SRSF9 TAF6L ARL3 ATP5F1D SF3B2 MGAT2 GSN VDAC1 SRP72 DCP1A TOMM20 VAPA IARS1 RBM5 TELO2 EIF3H EIF3D PSMD4 PDZD11 MPC2 HNRNPA2B1 MRE11 FECH PFN1 GGCT LYAR AIMP2 SALL2 SARNP RPLP2 CUL4A NRAS PDIA6 U2AF2 SEC22B QSOX2 RPRD1A ATP5ME GPATCH11 AAAS IQGAP3 YTHDF2 NPM1 SSR1 RAB3GAP1 ETFB ATXN2 SEMG1 YARS1 FIP1L1 MDH2 ABHD12 HNRNPF XPO1 PURB HSPB1 CDC40 DHCR24 NECAP1 PFKFB3 EPPK1 CHAF1B LONP1 SMARCAD1 TUBAL3 HACD3 PPP2R1A PSPC1 AKNAD1 ALDH7A1 RPS29 PPP5C GMPPB NDUFA9 DHX38 PPP1CB PSMB1 EIF5A2 CRNKL1 YEATS2 RCC2 TEX264 FAM3A RPL9 DNAJB1 RPL7A MCM5 CRYZL1 TAMM41 CTNNA3 COQ5 GPI ACTL6A IPO4 ST13 HSPBP1 INTS6 BCCIP DLAT SKP1 PCCA PRKDC CDC5L COQ8A PFKP DGKE LAMP2 DNAAF5 UBE2G2 FYN CHD3 CAPRIN1 CSRP2 TSLIG3B DUT APEX1 ERP44 LETMD1 PPM1B PTBP1 MRPS14 DBN1 NUDT11 RPL15 ERGIC1 RFC3 HPX RBM22 MAPRE2 PRKCSH LARP4 UBR5 LAMTOR3 QTRT2 TMEM126A PC RAB13 TFRC FDFT1 FASTKD5 MTPN PNPO PRPH SNRPD3 DEK BRI3BP USP7 CYCS SRSF6 MAGED1 ZC3H15 TIPRL GLRX3 XPOT EIF3M MTDH FAR1 PSMC6 GNAS SNRPA1 TOLLIP PFAS GART GGT7 H2BC3 RPS4Y2 PARS2 LOC102724594 CDKN2A TOMM70 PLS3 AAMP RPA3 PARP1 SELENOF RPS26 RPP30 IGF2BP1 PDHA2 HNRNPL PPIA SPINDOC SET RANBP2 EXD2 VDAC2 PEF1 CDK3 SLC25A33 EWSR1 PAFAH1B2 HLA-B RAB7A SSR4 EIF4E2 XAB2 LRRC59 PABPC1 TCAF1 RFC5 PSMA7 SHB GRK1 RPL27 GLYR1 SSRP1 ALDH5A1 TRMT112 MCL1 ZFPL1 ATAD3A RNGTT MT-CO2 MTHFD1 ANP32E TRAP1 HCFC1 MPG ADD1 NSUN5 YWHAG SHMT1 GNAI3 LARS1 DPM1 FMR1 IDH3A PLEC AGPAT5 PDK3 DPF2 SLC27A4 ALKBH5 BRCA1 ATP5PD IVNS1ABP CTNND1 SUPT16H PNN FARSB SLC25A6 MRPL19 STK38 HNRNPAB CDC37 NAP1L1 ASCC3 TRIM28 MRPS22 HSD17B12 HNRNPA3 PLP1 TBR1 SLC1A5 ABHD14B GNAI1 EIF2S1 LRRC47 STX5 PFKFB4 CBR1 RPLP0 SAFB TARDBP MRPL1 SELENOS STOML2 NPTN NARS2 BUB3 TSR1 TMEM209 CEP250 CHCHD4 PYGL GCLM SRSF12 RO60 RETSAT SMARCA5 ITM2B GCN1 SORT1 MYH10 RAB14 TUBA1C PSAT1 NOC4L SEC61A1 ACTN1 ATIC TPI1 INA NCBP3 TBC1D4 HSP90AB1 HM13 HSPA4L PARP16 SLC7A5 GALNT2 FKBP3 FIGNL1 TUBB4A MARCKS DCTN1 PGAM5 NELFB CDKAL1 RAB3IP SPTLC1 QPRT IQGAP1 CAPG MRPL14 NUP50 VPS4B ECI2 CYB5R1 SPIN1 RPL30 PNKD UQCC3 DHX30 SRP54 DNM2 H2AC12 NCAPG2 MOGS CKAP5 DNAJC19 GNPAT YES1 NEFL RPL36 IPO5 NKRF PSME2 CDK1 ALDOA ZKSCAN1 OLA1 SPNS1 CS ATP2B4 DDX6 VTN RNPS1 NOMO3 ATP5MK SFXN1 GLT8D1 MISO1 LMNA ACTR3 SNRPA RRM1 RPS9 ZC3HAV1 PNP PPP4R3A SELENON ABCE1 GSTM3 MATR3 TUFM RPS7 CHEK1 TMED9 MAGED2 AMOT GRHPR PRPS2 STK26 RIOK1 ATP1A1 ABCF1 SSR3 PISD CAND1 ALDOC IPO7 PECR CHLSN DYNLRB1 CSE1L RPN1 KRR1 LRCH4 CDK5 PSMC1 TCEAL2 PPP1CA THUMPD3 RPS5 XRCC5 RARS2 NOB1 PPP6C VAPB UQCRC2 CHERP VAT1 RPL21 ATXN10 CTPS2 RPS6 UMPS TIMM50 RNH1 API5 MAT2A FLII SPTAN1 KLC2 ABCD2 PSMD7 MTA2 HDDC2 SP1 MYO5B NCCRP1 ATAD3B GADD45GIP1 SPTBN1 BSG FUBP1 RPL3 BOLA2 XXYLT1 PLEKHA5 DYNLRB2 NOP14 TTR ACTG1 EVPL CTPS1 PCYT1B FKBP8 RPL14 PPP2R3B MRPL39 USP5 SLC25A32 UBE2I RPLP1 PDCD6 SNRPD1 HNRNPM NXN ACO2 TRABD UFL1 ARAF SCML2 NCOR1 WARS1 EXOSC5 TUBB4B SAMD1 COX6C STUB1 POLR2E DDX21 ACTA2 ETFA YIPF3 IKBIP ASPH SUMO3 IRAK1 AGPAT2 DDX5 SRSF5 SAR1A MRPS35 LMAN2 UNC45A VWA8 TUBB3 TFAM DDX23 PHKA1 DDX17 HLA-C SQSTM1 TOP1 NONO RANBP9 TTC4 CD2BP2 QKI TRIM29 GNA11 RBMX EIF2S3B NDUFS2 PCK2 RBBP7 DAP3 CNN3 PGK1 SLC25A40 PPL BAG3 SF1 RPL10 TRMT1L ABCB7 RAP1A SMAP1 PRMT9 SRSF7 TCOF1 NCLN KCTD12 HP ENPP1 CLPX GPD2 IQGAP2 MMGT1 RBM8A CKAP4 HNRNPU ATP5PB KDELR1 VCP FBXO22 DDX39B GOLGA2 NDUFS7 ACTN2 PRDX2 NAP1L4 RPS18 TTK CAD HNRNPA1L2 DNAJC7 ESD ILF2 CHD4 ADAR CISD2 SEC61B PGAM1 PRSS2 TOP2A SFXN2 RPL17 TBCB TUBB6 RCC1 FLNB ANKRD13A RBM4 RPL27A ANXA6 EEF2 ECHDC1 ZNF326 TKT RPN2 THOC2 MRPS7 SLC4A1AP NUBP2 KRT10 SPR UBXN1 TRMT2A FLNA NIPSNAP1 SEPHS1 FOXK2 G6PD ZDHHC18 SLC16A1 PLOD3 TMED10 MAGOH CELF1 PSMC3 PPP2R1B SH3GL1 HSP90B1 TNPO1 RTKN XPNPEP1 PRPF8 NUP210 AGK SAMM50 PFDN2 CYP51A1 PLOD2 MFAP1 PTGES2 KRTCAP2 EIF2AK2 MAP1B EIF3E SAP18 TMEM126B RPL38 MRPL37 UQCRC1 CYC1 RPA2 PDIA3 YBX3 MOSPD1 MTFP1 PTK7 PUF60 DDX3X CYB5B AP1G1 CLTC SMARCE1 NDUFA11 AP1B1 SRRM2 RPL12 CSDE1 CHCHD3 COPG1 PFKM DARS1 THEM6 LEO1 UBE2L3 DCAF7 RPS3 SF3B1 EIF5 SCD CHD5 DDX39A SNRPE UGGT1 COA3 GPX1 CCDC8 PGRMC1 TIMMDC1 PPP2R5D ASNS RPS15A TMEM106C NUDT5 PCYT1A NUP107 TBPL2 LTV1 CPNE1 EIF3B UBE3C AARS2 NUDT21 RPS25 PHGDH ATP2A2 EXOSC2 PRPF4 SCAMP3 SPAG17 PDZD8 LUC7L3 NDUFS3 STRAP SNRNP40 USP11 STK25 ANAPC7 CCHCR1 GTSE1 HSDL2 RPL22 FAF2 ACIN1 EPRS1 SACM1L CPSF6 SUCLA2 RPL13 SKIC8 PRAF2 C3 DTWD2 CYB5R3 SYNCRIP NUP35 TACSTD2 VARS1 NUMB SRPK1 EIF5A DFFA SPCS2 HSPA2 TEX10 HK1 KPNA1 ACSL3 ACP1 HADH SERPINB5 FABP5 KIFBP MICU2 EXOSC9 ACAD9 SNRPB2 EIF2B3 ANP32A NUP54 DAZAP1 C2CD2L BCL2L11 SLC25A11 STOM KCTD17 SNTB2 CFL2 VAMP7 CAMSAP3 KPNA4 NDUFAF4 AHSG APRT GDI1 SMC1A PLK1 OSBPL8 ARPC4 FBXL12 BLM FGA HSD17B4 PNPLA2 YWHAH UXT TUBB2B SSBP1 TIMM29 VDAC3 LRIF1 SPIN3 TARS2 MCM4 STAT1 TLN1 COPE RNF25 PRDX5 EIF2S2 ANXA2 COMTD1 CANX RPL23 PSME3 AIFM1 ACLY RBM10 FKBP5 NFXL1 CAP1 HSPA8 EZR NME3 GALK1 DDRGK1 ENO3 PHB1 GAL3ST3 CNP CDC42 GLUD1 MSN DCTN2 AGPS SNRPC SEC63 CPSF1 RBM17 PSMA5 TAB3 VPS35 COPB2 EFNB1 H1-1 TXNDC12 USP10 RHOT2 PLPP6 SEC23A H1-10 COPB1 GATD1 RPL5 GANAB AUP1 PIN1 UBA52 RTN4 PHKG2 RPL7 CCT4 ASPRV1 PSMA4 SAMHD1 EIF4G1 IGF2BP3 GSTP1 TRA2B PA2G4 SHMT2 RANBP1 RDH11 OTULINL GDAP1 NAMPT SLC25A12 GRPEL1 CCNT1 SRPRA RAB5A UGDH SLC3A2 IMMT PRDX6 SENP1 SMC4 EEF1D RPS20 NXF1 HDGF APOA1 WAC KTN1 ECI1 MAVS ATP2A1 POLR2B LRPPRC SUGT1 HNRNPH1 SLC25A13 FKBP4 ESS2 MPST PRDX3 KCTD2 DYNLL1 SLC25A24 SEC23B SELENOT ACBD3 NUDC HSDL1 HSPA9 NARS1 MDH1 LMNB2 SCCPDH YME1L1 HMGCL ZNHIT6 ACTR2 NT5C3A TOR1AIP1 KIF11 UCHL1 RPS24 MRPS27 ATP6V1H MRPL44 GTF3C3 PSMD12 PSMD3 RAB6A THTPA THOC3 RPS14 SMCHD1 CDC73 NUCLEOLIN MTX1 TMEM43 CCDC88A MTPAP TMEM11 RPS27 PIP IARS2 SYMPK ESYT1 SMARCAL1 RBM39 SSB NUP153 ENO1 MAP7D3 TMPO LARP1 PURA PPA1 RMDN3 CARMIL2 RPS6KA2 POLR2C RPL31 LDHA RPSA TIA1 ACSL4 SNRNP200 RBM14 SNAP47 CSNK1D GNL3 SFN GNAI2 TMX1 RAB39A TBL2 SEC23IP DNAJB8 IMPDH2 PRPSAP2 SEC13 SPART TIMM44 WDR33 RAB18 SMARCA4 PML MAP1S TAF4B DDX1 SEC11A DNAJB12 QRICH1 SEC24C GGH TST ALDH18A1 YWHAB RPS21 TMEM41B AIMP1 TIMM23 ZC3HAV1L CCT3 RPL28 ITPA CCT7 CALML3 RFLNB KCTD5 SERPINB6 GMPS TRMT10C UBE2V1 TF SLAIN2 CTNNA1 ARPC3 USP33 LYN MLEC HDAC2 SNAP91 SRRT TUBB2A PRKAG1 IDE ZFR STMN1 TCP1 MRPS31 USP39 OSGEP FASN SEH1L HNRNPH2 MYO1B SRM PPM1F PSMD6 H2AZ2 DNAH12 ADSS2 IK FHL1 CCT5 PYCR2 MICOS13 TAF10 CUL1 FOXG1 ARMCX3 MYO19 P4HA1 MSH6 GSR PCBP2 GOLIM4 ABCD3 RBBP4 EEF1B2 DDOST RPS28 EGLN1 LIMA1 SOD1 SFXN4 IDH3B DDX47 TDRKH DNAJA3 STK38L NME1 SLC25A22 MYO6 EPHX1 CPOX DNAJA1 EIF3C IPO9 ABCF2 SF3B6 TMTC3 MYO1C SNRPD2 PPIB EIF4A3 EIF5B SEPHS2 RP2 RTRAF HMOX2 MRPL15 RPL4 GHDC PRDX4 PSMD1 MTCH1 PGM3 MKKS UPF3B NPLOC4 SLC25A3 DES PSMA8 TMEM109 DCAKD CORO1B QPCTL SRSF1 TAF4 ARCN1 SF3B4 OGDH ARHGEF2 PFKFB2 GALNT1 RAB2B MTHFD2 RABL3 MTA1 ACTC1 SLC27A2 SERPINH1 RPS17 TJP1 AHSA1 KIF1B RPL8 STAU1 SLC25A15 HADHB DDX46 ACTN4 SMC3 MRPL45 BAX GCDH TXN CAPZA2 USP15 SLC25A19 PCNA ATP5MF EIF4A1 SKIC3 ATAD1 NAPA HSPA1B VPS4A FOXRED1 RBFOX1 NPEPPS MRPS18B MICU1 RHOT1 BANF1 UBAC2 PIP4P1 ALDH1B1 FAF1 TXNDC5 SNRPB LAS1L C9 ANXA1 AASDHPPT ERP29 TPM3 AHCY ATP5MG ARL1 RCN2 DSTN ALDH3A1 COPZ1 CBX3 PPIL1 SLC2A1 NCAPD2 NOSIP AGPAT1 TUBG1 GPX8 PDCD11 G3BP2 YWHAQ CRTAP RPS2 CCAR2 MGA ACTR1B NSUN2 GLCE FASTKD2 MYL12A G3BP1 MLLT1 SMAD9 SLC25A5 DDB1 MUL1 JAK1 PSMC2 NUP93 MCMBP MTCL3 NUP98 AZGP1 GTF3C5 CRKL DYNC1H1 NUP88 DDX41 UFD1 PPP2CA HDX PUM1 MRPL11 DRG1 MTX2 IRS4 BAG2 PSMB6 PSMB4 AK2 EXOC4 RPS11 LANCL2 NCBP2 ATL3 TFG PTCD1 EXT1 H2AC6 SNRNP70 LUC7L2 PBDC1 UTP15 MFF BAG6 TRIM21 EPB41 UQCC5 HADHA PDHA1 CCT6B NMD3 ABCB10 CLPP PNO1 PSMB3 CCDC47 AARS1 DNAJC10 PARK7 A2M CAPN2 HEATR3 NME2 SRPRB RPL23A B3GAT3 LPCAT1 PCBP1 MRPS9 MOV10 RDH13 STX17 FARSA RPS23 RALY YBX1 HSPA4 ADPGK TMCO1 PRMT1 NDUFS1 NAT14 LDHB SUPT5H DIS3 LBR SRP68 BKGD AHNAK CAPZB TALDO1 YWHAZ SERBP1 HBB TK1 MTAP RAF1 MAP3K7 GPR180 CPT1A RAB34 TPM2 TMOD3 RPS4X ATXN2L RIMOC1 SCAF8 HNRNPUL2 PPP3CB RPS16 WDR82 FLOT2 HNRNPH3 GSPT1 TPT1 ANXA4 TPP1 DDX19A ATP2C1 RHBDD2 PSMD11 SNRPF PXMP2 SMPD4 COPA ESYT2 EI24 NSDHL GTF2I MTHFD1L PRKAA1 ANXA7 GNG12 SLIRP UBL4A PRDX1 LARP4B DMAP1 FANCI EEF1G MAIP1 GMPPA EPB41L3 SLC25A4 ATP5F1C MRPL10 SF3A1 EMC3 UBE2N KIF22 MSI1 GDI2 PEX10 CLCC1 UQCR10 GTPBP1 STX18 FAM120A WRNIP1 HS2ST1 ATP5PO UPK3BL1 PDE12 DNAJB6 MRPS28 GATD3 C5orf15 MAP7D2 SCFD1 VPS8 NOL11 RPS12 SDHB EXT2 CACYBP HNRNPK TOMM22 AP2A1 CTDNEP1 CDC42EP1 PFKL ACAA2 SLC38A3 PHKB GTF3C2 TRIP13 TUBB ALG1 MSH2 COPG2 KPNB1 HNRNPA1 PRXL2A DHX36 RPL29 SEC61G ALDH3A2 CHORDC1 PSMD2 ATP5F1A CAMK2D ACAT1 GATAD2B ALDH9A1 AKAP1 SLC25A10 RPS4Y1 H1-2 TUBA3C RPS13 FUS ACOT8 GET4 ANKFY1 HSPD1 HAT1 GRWD1 PFN2 TUBA1B CSNK2A2 UCHL3 UPF1 RFC2 AQR XRCC6 CLIP1 PTPN1 SGPL1 IQCB1 RPL6 IDH2 MCM7 RAD21 PRPS1L1 OAT RPL18 PSMA1 ACTR1A PTPN2 KPNA2 DLD MAP4 CDK4 RTCB GOT2 CSTB TBCE BCLAF1 TMEM102 FEN1 CKB RRAS2 SFXN3 KIF5B SDF2L1 ALYREF SPCS3 TMEM33 MCM6 CSTF3 TOMM34 CFL1 UBE3B HNRNPC AKR7A2 EEF1A2 DNAJA2 POM121C CHP1 IGF2BP2 CALR DERL1 NEFM SRSF8 EIF3G EPHX4 NUP155 YWHAE RARS1 AP2A2 U2SURP PPM1A PAM16 CCT2 CDSN OTUB1 CDK5RAP1 RFC4 DDX3Y PTPMT1 AP1M1 NAT1 HNRNPDL RUSF1 RPS3A CLIC1 VCL GFM1 PSMC5 NDUFS8 PRKAR2A EEF1A1 TMEM201 SF3A2 AAR2 AURKB RPL22L1 SND1 TFB2M P4HB RHOG SF3A3 RAB1A TMX3 PCMT1 MAPK1 FGG LPGAT1 S100A11 EIF3A
Column: 41467_2024_47107_MOESM4_ESM.xlsx-Analysis-Gene_Symbol_6; 41467_2024_47107_MOESM4_ESM.xlsx-Final_list-Gene_Symbol; 41467_2024_47107_MOESM7_ESM.xlsx-Figure_2d-Gene_Symbol

Paper: PMC10984984 (part 2 of 2)
